Gene lists read by software from the paper's tables and supplementary files (Rummagene). Names were converted to human gene symbols, whatever the organism studied; row order is not kept.

Genes (6): IL6, IL18, TNF, IL1B, IL10, IL17B
Column: 40662_2020_Article_221.nxml--Gene
Caption: times relative to those in control subjects, with P-values of less than 0.001 (Table **3**)  Expression of cytokines in GO (n = 4) extraocular muscles and control (n = 4) determined by transcriptome sequencingIL6IL18IL1BIL10TNFIFNγIL17B

Paper: PMC7708247
